Paper: PMC9307016
Source: Rummagene, which extracts columns of genes from supplementary tables. Genes are given as human symbols even where the study used another organism, and not in the table's order.

Column: NYAS-1512-98-s005.docx-0-Gene
Caption: Detailed Materials and Methods section is described in Supplementary Materials (see File **S1**)  Table S1. Sequences of primers for real‐time quantitative PCR (qPCR)  Click here for additional data file
Genes (5): SOD2 SYP CLDN1 OCLN RORA
